Paper: PMC3245102
Source: Rummagene, which extracts columns of genes from supplementary tables. Genes are given as human symbols even where the study used another organism, and not in the table's order.

Column: gkr958.nxml--Genes
Caption: belonging to 40 genes that are together responsible for 30 human blood group systems (**Table 1**)  Blood group systems in the BGMUT databaseaChromosomal locationABOC4AC4BAQP1CD55SLC4A1ART4DARCGYPCAQP3FUT119q13.3GCNT2CD44SEMA7AKELSLC14A1CR1XKICAM4FUT319p13.39q34.3BCAMGYPA4q31.214q31.1BSGB3GALNT122q13.2CD151RHCE1p36.11RHAGERMAPC1GALT1C17p21.3XGXp22.32, Yp11.3ACHE
Genes (31): ABO, ACHE, ACKR1, AQP1, AQP3, ART4, B3GALNT1, BCAM, BSG, C1GALT1C1, C4A, C4B, CD151, CD44, CD55, CR1, ERMAP, FUT1, FUT3, GCNT2, GYPA, GYPC, ICAM4, KEL, RHAG, RHCE, SEMA7A, SLC14A1, SLC4A1, XG, XK
